Gene lists read by software from the paper's tables and supplementary files (Rummagene). Names were converted to human gene symbols, whatever the organism studied; row order is not kept.

Genes (64): ANXA1 ATF3 BMI1 BTG2 CAMK1D CCL3 CD27 CD48 CD74 CD79A CDV3 CLPTM1L CROCC CTSZ DENND4A EGR1 EIF2AK3 EPRS1 ETV6 FCHSD2 FNBP1 FNDC3B FOS FOSB FOXN3 GADD45A GNAS GNG7 H1-2 HSP90AB1 ID2 IER2 IER5 IFI27 IFI6 JCHAIN JUND KLF2 MBNL2 MCL1 MYO1D NCOA3 NDUFAF6 NFKBIA OTUD1 PDE4D PDIA2 PPP1R14B PSMA7 RABGAP1L RAPGEF1 RND3 RPL31 RPL36A RPS17 SIK3 STAG1 TEX14 TRAF3 TRIO TXNIP UBE2M WWOX ZBTB38
Column: Table_1.xlsx-Table_7_MM_plasma_DEGs-Unnamed_0
Caption: and obtained 80 DEGs (p< 0.05 and |logFC| > 0.5) ( Figure 5C and **Supplementary Table 7**)  Multiple myeloma malignant plasma cell DEGs  Click here for additional data file

Paper: PMC10050687
